Paper: PMC7399858
Source: Rummagene, which extracts columns of genes from supplementary tables. Genes are given as human symbols even where the study used another organism, and not in the table's order.

Column: ol-20-03-2291.nxml--Gene_symbol
Caption: fold-change of expression, 6 genes were selected for verification by RT-qPCR, as shown in **Table II**  Identity of selected genes differentially regulated by MIH 2.4Bl treatmentACRCATF3HBEGFRGS2AMIGO2DKK1
Genes (6): HBEGF RGS2 DKK1 AMIGO2 GCNA ATF3
